Paper: PMC12667227
Gene lists read by software from the paper's tables and supplementary files (Rummagene). Names were converted to human gene symbols, whatever the organism studied; row order is not kept.

Column: PROS-86-65-s002.docx-0-Supplementary_Table_1_Primers_used_for_qRT-PCR
Genes (23): ANGPT2, CDH1, COL1A1, ENG, FAP, FLT1, GAPDH, IGF1, IGF1R, KDR, MET, MMP14, MMP2, PECAM1, PTGS2, PTHLH, SLC2A1, SNAI1, SNAI2, TWIST1, VEGFA, VEGFC, VIM
